Paper: PMC9400657
Source: Rummagene, which extracts columns of genes from supplementary tables. Genes are given as human symbols even where the study used another organism, and not in the table's order.

Column: DataSheet1.xlsx-Supplementary_Table_S2-Unnamed_1
Caption: Click here for additional data file
Genes (1615): AACS, AASDHPPT, ABAT, ABCA1, ABCA12, ABCA5, ABCA7, ABCB1, ABCC1, ABCC4, ABCC5, ABCG2, ABCG5, ABCG8, ABL1, ABL2, ACACA, ACHE, ACP1, ACP3, ACR, ACSM1, ACSM2A, ACSM2B, ACSM3, ACSM4, ACSM5, ACSM6, ACSS1, ACSS2, ACSS3, ACTA1, ACTA2, ACTB, ACTBL2, ACTC1, ACTG1, ACTG2, ACTL10, ACTL6A, ACTL6B, ACTL7A, ACTL7B, ACTL8, ACTL9, ACTR10, ACTR1A, ACTR1B, ACTR2, ACTR3, ACTR3B, ACTR3C, ACTR8, ACTRT1, ACTRT2, ACTRT3, ADAM10, ADIPOQ, ADRA2A, ADRA2C, AEBP2, AGT, AGXT, AGXT2, AHR, AIFM1, AIFM3, AIM2, AKR1A1, AKR1B1, AKR1B10, AKR1B15, AKR1C1, AKR1C2, AKR1C3, AKR1C4, AKR1C8, AKR1D1, AKR1E2, AKT1, AKT2, AKT3, ALB, ALDH2, ALG2, ALOX12, ALOX12B, ALOX15, ALOX15B, ALOX5, ALOXE3, AMACR, AMER1, ANGPT1, ANGPT2, ANGPT4, ANKRD45, AOX1, APAF1, APEH, APOB, AR, ARHGDIA, ARHGDIB, ARHGDIG, ARNT, ARRB1, ASCL1, ASNS, ASPG, ATF3, ATG5, ATM, ATP2A1, ATP5F1A, ATP5F1B, ATP5F1C, ATP5MF-PTCD1, ATP5PO, ATP6V1D, ATR, AURKB, AXL, AZU1, BACE1, BAD, BAK1, BAX, BCHE, BCL11A, BCL11B, BCL2, BCL2A1, BCL2L1, BCL2L14, BCL2L2-PABPN1, BDNF, BID, BLK, BMP6, BMPR1A, BMX, BOK, BRAF, BRCA1, BRF1, BTF3, BTF3L4, BTK, C1R, C1RL, C1S, C2, CA1, CA12, CA14, CA2, CA3, CA4, CA5A, CA5B, CA6, CA7, CA9, CALR, CAMK1, CAMK1D, CAMK1G, CARNMT1, CASP3, CASP7, CASP8, CASP9, CAT, CBR1, CBR3, CBR4, CCL2, CCN2, CCNA2, CCNB1, CCNB2, CCNB3, CCND1, CCNE1, CCNE2, CCNG1, CCNG2, CCNI, CCNI2, CCNO, CCNP, CD14, CD38, CDC25A, CDC42, CDC42BPB, CDH11, CDK1, CDK12, CDK13, CDK14, CDK15, CDK16, CDK17, CDK18, CDK2, CDK5, CDK9, CDKN1A, CDKN1B, CDKN2A, CEBPB, CELA1, CELA2A, CELA2B, CELA3A, CELA3B, CENPC, CFB, CFD, CFI, CFTR, CGB7, CGB8, CHCHD7, CHD1, CHEK2, CHRM5, CHUK, CILK1, CKB, CKM, CKMT1A, CKMT1B, CKMT2, CLDN4, CMA1, COG2, COMT, COMTD1, COQ6, CORIN, CP, CPVL, CRHR2, CRP, CRYZ, CRYZL1, CSF1R, CSF2, CSK, CSNK2A1, CTNNB1, CTNND1, CTPS1, CTPS2, CTRB1, CTRB2, CTRC, CTRL, CTSA, CTSB, CTSG, CXCL10, CXCL8, CXCR4, CYBB, CYCS, CYP19A1, CYP1A1, CYP1A2, CYP1B1, CYP20A1, CYP26A1, CYP26B1, CYP26C1, CYP2A6, CYP2B6, CYP2C8, CYP2C9, CYP2D6, CYP2E1, CYP3A4, CYP3A43, CYP3A5, CYP3A7, CYP46A1, CYP4A11, CYP4A22, CYP4B1, CYP4F11, CYP4F12, CYP4F2, CYP4F22, CYP4F3, CYP4V2, CYP4X1, CYP4Z1, DAXX, DCAF7, DCLK1, DCLK2, DCLK3, DCLRE1A, DDC, DDX10, DDX18, DECR1, DEGS1, DEGS2, DET1, DFFA, DHFR, DHFR2, DHPS, DIABLO, DIO2, DNAJA2, DOHH, DPP10, DPP4, DPP6, DPYD, DRD4, DSTYK, DUOX1, DUOX2, DUSP3, E2F6, E4F1, EDN1, EEF1A1, EEF1A2, EEF1E1, EEF1G, EGFR, EGR3, EGR4, EIF2A, EIF2AK2, EIF2AK3, EIF3A, EIF3I, EIF4G3, ELANE, ELOVL6, ENDOG, ENO1, ENO2, ENO3, ENO4, EP300, EPHA1, EPHA10, EPHA2, EPHA3, EPHA4, EPHA5, EPHA6, EPHA7, EPHA8, EPHB1, EPHB2, EPHB3, EPHB4, EPHB6, EPS15, ERBB2, ERH, ERN1, ERN2, ESR1, ESR2, ETNPPL, EZH1, EZH2, F10, F11, F12, F2, F3, F5, F7, F9, FAP, FASLG, FAU, FDPS, FEN1, FEZF1, FGF1, FGF10, FGF11, FGF12, FGF13, FGF14, FGF16, FGF17, FGF18, FGF19, FGF2, FGF20, FGF21, FGF22, FGF23, FGF3, FGF4, FGF5, FGF6, FGF7, FGF8, FGF9, FGFR1, FGFR2, FGFR3, FGFR4, FGFRL1, FGR, FLAD1, FLCN, FLNA, FLT1, FLT3, FLT4, FNDC5, FOS, FOXA1, FOXA2, FOXA3, FOXB1, FOXB2, FOXC1, FOXC2, FOXD1, FOXD2, FOXD3, FOXD4, FOXD4L1, FOXD4L3, FOXD4L4, FOXD4L5, FOXD4L6, FOXE1, FOXE3, FOXF1, FOXF2, FOXG1, FOXH1, FOXI1, FOXI2, FOXJ1, FOXJ2, FOXJ3, FOXK1, FOXK2, FOXL1, FOXL2, FOXM1, FOXN1, FOXN2, FOXN3, FOXN4, FOXO1, FOXO3, FOXO4, FOXO6, FOXP1, FOXP2, FOXP3, FOXP4, FOXQ1, FOXR1, FOXR2, FOXS1, FRK, FYN, G6PD, GADD45A, GATA3, GBA3, GCLC, GCLM, GEN1, GFI1, GFI1B, GFUS, GLA, GLI2, GLI3, GLI4, GLIS3, GLRA1, GLYR1, GNPNAT1, GOT1, GOT2, GPAM, GPATCH1, GPCPD1, GPLD1, GPN3, GPR161, GPR173, GPR35, GPT, GPT2, GPX1, GPX2, GPX3, GPX4, GPX6, GPX7, GPX8, GRB2, GSK3A, GSK3B, GSR, GSTA1, GSTA2, GSTA3, GSTA4, GSTP1, GSTT1, GSTT2, GSTT2B, GTF2E2, GTF2H4, GTF3A, GUCA2A, GZF1, GZMA, GZMB, GZMH, GZMK, GZMM, H3-3B, H3-4, H4C1, H4C11, H4C12, H4C13, H4C14, H4C15, H4C16, H4C2, H4C3, H4C4, H4C5, H4C6, H4C8, H4C9, HABP2, HAL, HAS1, HAS2, HAS3, HCK, HDC, HDDC3, HEPH, HEPHL1, HGF, HGFAC, HIBADH, HIBCH, HIC2, HIF1A, HIVEP1, HMGCR, HMGCS1, HMGCS2, HMOX1, HMOX2, HMSD, HOGA1, HP, HPGDS, HPN, HPR, HSD17B2, HSD3B1, HSD3B2, HSD3B7, HSPA1A, HSPA1B, HSPA2, HSPA4, HSPA8, HSPB1, HSPB2, HSPB3, HTR3A, HUNK, ICAM1, IDI1, IDI2, IER2, IGF1R, IGFBP2, IGFBP3, IGFBP4, IKZF1, IKZF2, IKZF3, IKZF5, IL15, IL17A, IL1B, IL1R1, IL4, IL6, ILKAP, INPP5D, INSR, INSRR, IQGAP2, IRAK1, IRAK2, IRAK3, IRAK4, IRF9, IRS1, ITGB1, ITGB2, ITGB3, ITGB5, ITGB6, ITGB7, ITK, JAG2, JAK1, JAK2, JAK3, JUN, JUNB, JUND, KCNA2, KCNMA1, KCNU1, KCTD19, KDM1A, KDM1B, KDR, KEAP1, KIT, KL, KLB, KLF12, KLF17, KLF4, KLF5, KLF6, KLF8, KLF9, KLK1, KLK10, KLK11, KLK12, KLK13, KLK14, KLK15, KLK2, KLK3, KLK4, KLK5, KLK6, KLK7, KLK8, KLK9, KLKB1, KMO, KRABD1, KRABD4, KRAS, LANCL1, LANCL2, LANCL3, LCK, LCT, LCTL, LDLR, LEPR, LETMD1, LGALS3, LIG1, LIG3, LIG4, LIMK1, LIMK2, LITAF, LPA, LRTOMT, LSS, LYN, MAGI2, MAGI3, MAK, MAOA, MAOB, MAP1A, MAP2K4, MAP3K1, MAP3K10, MAP3K11, MAP3K20, MAP3K7, MAP3K9, MAPK1, MAPK11, MAPK12, MAPK13, MAPK14, MAPK15, MAPK3, MAPK4, MAPK6, MAPK7, MAPK8, MASP1, MASP2, MATK, MCL1, MCM8, MECR, MELK, MERTK, MET, MGMT, MITF, MLKL, MLNR, MMD, MMP1, MMP2, MMP3, MMP7, MMP9, MOK, MOS, MPO, MRPS17, MST1, MT-CYB, MTF1, MTOR, MTR, MTRR, MUSK, MVD, NAGA, NAMPT, NAT9, NCOA1, NDOR1, NEDD4L, NFE2, NFE2L2, NFKB2, NFKBIA, NHERF1, NIM1K, NKRF, NKX3-1, NME1-NME2, NME2, NMRK1, NMRK2, NNAT, NOP56, NOS1, NOS2, NOS3, NOX1, NOX3, NOX4, NOX5, NPAS2, NPC1L1, NPL, NPY1R, NQO1, NQO2, NR1I2, NR1I3, NSDHL, NT5E, NTHL1, NUAK1, NUDT21, ODC1, OTC, OVCH1, P4HB, PAMR1, PAOX, PARG, PARP1, PASK, PBK, PCNA, PDF, PDGFRA, PDGFRB, PDGFRL, PDIA4, PDIA6, PDP1, PDP2, PDX1, PEG3, PEMT, PGD, PGK1, PGK2, PHLPP1, PHLPP2, PHYKPL, PI4KA, PIK3C2A, PIK3C2B, PIK3C2G, PIK3C3, PIK3CA, PIK3CB, PIK3CD, PIK3CG, PIK3R1, PIM1, PIM2, PIM3, PIPOX, PIR, PKDCC, PKN1, PKN2, PKN3, PLA2G1B, PLA2G2A, PLAGL1, PLAT, PLAU, PLAUR, PLG, PLK1, PLK2, PLK3, PLK4, PLK5, PLP2, PML, PMPCB, PMVK, PNCK, PNLIP, POLH, POLI, POLK, PON1, PON2, POR, POSTN, POTEE, POTEF, POTEI, POTEJ, POU2F3, PP2D1, PPARA, PPARD, PPARG, PPARGC1A, PPCDC, PPCS, PPEF1, PPEF2, PPM1A, PPM1B, PPM1D, PPM1E, PPM1F, PPM1G, PPM1K, PPM1L, PPM1N, PPP2CA, PPP2CB, PPP3CA, PPP3CB, PPP3CC, PPP4C, PPP5C, PPTC7, PRDM10, PRDM13, PRDM6, PRDM8, PRDX5, PRKACA, PRKCA, PRKCB, PRKCD, PRKCE, PRKCG, PRKCH, PRKCQ, PRKDC, PRKG1, PRNP, PROC, PROZ, PRSS1, PRSS12, PRSS21, PRSS22, PRSS27, PRSS3, PRSS33, PRSS36, PRSS37, PRSS38, PRSS48, PRSS50, PRSS53, PRSS54, PRSS55, PRSS57, PRSS58, PRSS8, PRTN3, PSPH, PTBP1, PTBP2, PTCD1, PTEN, PTGS1, PTGS2, PTK2, PTK6, PTK7, PTN, PTPRN2, PTS, PYGB, PYGL, PYGM, RAC1, RAF1, RAN, RB1, RBM17, RDH11, RDH12, RECK, RELA, REPIN1, RET, RETN, REV1, RGS5, RHOA, RHOB, RIOK2, RIPK1, RIPK2, RIPK3, RIPK4, RLF, RNASEL, ROR1, RPL14, RPL27, RPL6, RPS11, RPS6KA1, RPS6KA2, RPS6KA3, RPS6KA4, RPS6KA5, RPS6KA6, RPS6KB1, RPS6KB2, RRAGA, RRAGB, RREB1, RSKR, RTN4IP1, RUSC1, SAMD12, SAMHD1, SCAND3, SCD, SCGB2B2, SCYL2, SDR42E1, SDR42E2, SDS, SDSL, SENP8, SERPINA1, SERPINA10, SERPINA11, SERPINA12, SERPINA3, SERPINA4, SERPINA5, SERPINA6, SERPINA7, SERPINA9, SERPINB1, SERPINB10, SERPINB12, SERPINB13, SERPINB2, SERPINB3, SERPINB4, SERPINB5, SERPINB6, SERPINB7, SERPINB8, SERPINB9, SERPINC1, SERPIND1, SERPINE1, SERPINE2, SERPINE3, SERPINF1, SERPINF2, SERPING1, SERPINH1, SERPINI1, SERPINI2, SESN2, SGK1, SGK2, SGK3, SHB, SHD, SHE, SHF, SI, SIRT1, SIRT2, SIRT3, SIRT4, SIRT5, SIRT6, SIRT7, SKAP2, SLC11A1, SLC11A2, SLC12A2, SLC22A6, SLC25A26, SLC29A1, SLC29A2, SLC29A3, SLC2A1, SLC2A14, SLC2A2, SLC2A3, SLC2A4, SLC2A5, SLC2A7, SLC2A9, SLC30A1, SLC30A10, SLC30A2, SLC30A3, SLC30A4, SLC30A5, SLC30A6, SLC30A7, SLC30A8, SLC35A2, SLC47A1, SLC47A2, SLC5A1, SLC7A11, SLC9A1, SLC9A2, SLC9A3, SLC9A4, SLC9A5, SLC9A6, SLC9A7, SLC9A8, SLC9A9, SLC9B1, SLC9B2, SLC9C1, SLC9C2, SMAD3, SMG1, SMOX, SNAP25, SOD2, SOD3, SORD, SP1, SP2, SP5, SP6, SP8, SP9, SPICE1, SQLE, SRC, SREBF1, SRMS, SRR, ST14, STAT1, STAT3, STK11, STK17B, STK32A, STK32B, STK32C, STK40, STXBP1, STXBP2, STXBP3, STYK1, SUCLG1, SUGCT, SULT1A1, SULT1A2, SULT1A3, SULT1A4, SULT1B1, SULT1C2, SULT1C3, SULT1C4, SULT1E1, SUZ12, SYK, TAB1, TAF1C, TAF7, TAF7L, TBK1, TBXAS1, TCF12, TDP1, TEC, TEK, TERT, TESK1, TESK2, TFAM, TGFA, TGFB1, TGFBI, TGM2, TGM4, TIE1, TKFC, TLR1, TLR10, TLR2, TLR4, TLR6, TMPRSS11A, TMPRSS11B, TMPRSS11D, TMPRSS11E, TMPRSS11F, TMPRSS12, TMPRSS13, TMPRSS15, TMPRSS2, TMPRSS3, TMPRSS4, TMPRSS5, TMPRSS6, TMPRSS7, TMPRSS9, TNF, TNFRSF10B, TNFSF10, TNFSF11, TOP2A, TOP2B, TP53, TP53I3, TPI1, TPSAB1, TPSD1, TPSG1, TRIB1, TRIB2, TRIB3, TRPM7, TRRAP, TSPO, TSSK1B, TSSK2, TSSK3, TSSK4, TSSK6, TUFM, TXK, TXNDC5, TYK2, TYR, TYRO3, TYW1, UBA52, UBE2L3, UCK1, UCK2, UCKL1, UCP2, UGCG, UGP2, UGT1A1, UGT1A10, UGT1A3, UGT1A4, UGT1A5, UGT1A6, UGT1A7, UGT1A8, UGT1A9, UGT2A1, UGT2A3, UGT2B10, UGT2B11, UGT2B15, UGT2B17, UGT2B28, UGT2B4, UGT2B7, UGT3A1, UGT3A2, UGT8, UNG, UPP1, UPP2, UQCRC1, USP4, UXS1, VARS1, VAT1, VAT1L, VEGFA, VEZF1, WARS1, WDFY2, WDR36, WEE1, WT1, XBP1, XDH, XYLB, YARS2, YES1, YY2, ZAP70, ZBTB1, ZBTB10, ZBTB12, ZBTB14, ZBTB16, ZBTB17, ZBTB18, ZBTB20, ZBTB22, ZBTB26, ZBTB3, ZBTB34, ZBTB37, ZBTB38, ZBTB40, ZBTB41, ZBTB42, ZBTB43, ZBTB44, ZBTB45, ZBTB48, ZBTB49, ZBTB6, ZBTB7C, ZBTB8A, ZBTB8B, ZBTB9, ZC3H11A, ZC3H11D, ZFAT, ZFP1, ZFP2, ZFP30, ZFP37, ZFP41, ZFP57, ZFP62, ZFP69, ZFP69B, ZFP82, ZFP90, ZFP91, ZFP92, ZFPM1, ZFPM2, ZIC2, ZIC4, ZIK1, ZKSCAN2, ZKSCAN4, ZKSCAN8, ZMYM2, ZNF100, ZNF107, ZNF112, ZNF12, ZNF121, ZNF124, ZNF133, ZNF134, ZNF135, ZNF136, ZNF138, ZNF14, ZNF140, ZNF142, ZNF143, ZNF146, ZNF148, ZNF154, ZNF157, ZNF160, ZNF165, ZNF169, ZNF17, ZNF177, ZNF181, ZNF189, ZNF195, ZNF197, ZNF2, ZNF20, ZNF200, ZNF202, ZNF208, ZNF212, ZNF213, ZNF219, ZNF222, ZNF223, ZNF224, ZNF226, ZNF229, ZNF23, ZNF230, ZNF233, ZNF234, ZNF248, ZNF253, ZNF254, ZNF257, ZNF26, ZNF260, ZNF266, ZNF273, ZNF275, ZNF276, ZNF28, ZNF280B, ZNF280C, ZNF283, ZNF284, ZNF285, ZNF286A, ZNF287, ZNF292, ZNF300, ZNF302, ZNF311, ZNF32, ZNF320, ZNF322, ZNF324B, ZNF329, ZNF33A, ZNF33B, ZNF34, ZNF341, ZNF345, ZNF347, ZNF35, ZNF354A, ZNF354B, ZNF358, ZNF362, ZNF367, ZNF37A, ZNF383, ZNF384, ZNF394, ZNF397, ZNF398, ZNF404, ZNF410, ZNF414, ZNF418, ZNF419, ZNF420, ZNF425, ZNF429, ZNF43, ZNF433, ZNF438, ZNF44, ZNF441, ZNF444, ZNF445, ZNF446, ZNF449, ZNF460, ZNF461, ZNF468, ZNF469, ZNF470, ZNF479, ZNF480, ZNF484, ZNF485, ZNF486, ZNF487, ZNF488, ZNF492, ZNF493, ZNF501, ZNF506, ZNF512, ZNF516, ZNF517, ZNF519, ZNF521, ZNF525, ZNF527, ZNF528, ZNF529, ZNF530, ZNF532, ZNF534, ZNF536, ZNF546, ZNF548, ZNF549, ZNF550, ZNF552, ZNF555, ZNF559, ZNF562, ZNF564, ZNF566, ZNF567, ZNF568, ZNF570, ZNF571, ZNF573, ZNF574, ZNF576, ZNF578, ZNF585B, ZNF586, ZNF587, ZNF587B, ZNF589, ZNF594, ZNF595, ZNF599, ZNF600, ZNF605, ZNF606, ZNF607, ZNF615, ZNF616, ZNF619, ZNF621, ZNF623, ZNF625, ZNF626, ZNF627, ZNF628, ZNF630, ZNF644, ZNF648, ZNF649, ZNF652, ZNF655, ZNF658, ZNF66, ZNF662, ZNF664, ZNF665, ZNF668, ZNF669, ZNF670, ZNF672, ZNF674, ZNF675, ZNF676, ZNF677, ZNF678, ZNF681, ZNF682, ZNF684, ZNF69, ZNF691, ZNF692, ZNF695, ZNF696, ZNF697, ZNF70, ZNF705A, ZNF705B, ZNF705D, ZNF705G, ZNF707, ZNF708, ZNF709, ZNF71, ZNF713, ZNF714, ZNF716, ZNF717, ZNF721, ZNF724, ZNF727, ZNF728, ZNF729, ZNF730, ZNF732, ZNF736, ZNF737, ZNF74, ZNF740, ZNF746, ZNF749, ZNF75A, ZNF75D, ZNF76, ZNF763, ZNF765, ZNF766, ZNF768, ZNF770, ZNF772, ZNF774, ZNF775, ZNF778, ZNF780A, ZNF780B, ZNF782, ZNF783, ZNF785, ZNF786, ZNF789, ZNF79, ZNF790, ZNF791, ZNF792, ZNF793, ZNF799, ZNF805, ZNF808, ZNF81, ZNF813, ZNF814, ZNF816, ZNF823, ZNF827, ZNF829, ZNF831, ZNF835, ZNF837, ZNF84, ZNF841, ZNF844, ZNF845, ZNF846, ZNF85, ZNF850, ZNF852, ZNF853, ZNF860, ZNF865, ZNF878, ZNF879, ZNF880, ZNF891, ZNF90, ZNF92, ZNF93, ZNF98, ZNF99, ZSCAN12, ZSCAN16, ZSCAN18, ZSCAN2, ZSCAN22, ZSCAN25, ZSCAN29, ZSCAN30, ZSCAN31, ZSCAN5A, ZSCAN5B, ZSCAN5C, ZSCAN9, ZXDA, ZXDB, ZXDC

Column: DataSheet1.xlsx-Supplementary_Table_S4-Supplementary_Table_S4_Degree_analysis_of_active_ingredients_and_predicted_therapeutic_targets_by_Cytoscape
Caption: Click here for additional data file
Genes (14): ATP5F1C, AXL, CSF2, CXCL8, EEF1A2, FLNA, H4C15, HMGB2, HMGCS1, SCD, SERPINE1, SQLE, UBL5, UCP2
